Paper: PMC9301015 (part 2 of 2)
Source: Rummagene, which extracts columns of genes from supplementary tables. Genes are given as human symbols even where the study used another organism, and not in the table's order.

Column: Table_4.xlsx-DEGs_AD_uni-Gene
Caption: found 1076 genes to be shared by these two diseases ( Figure 2A , **Supplementary Table 4**)  Click here for additional data file
Genes (812): AAGAB, ABCA5, ABCA9, ABCB11, ACBD3, ACTB, ACTR1A, ACTR3C, ACTRT3, ADAM8, ADAMTS12, ADAMTS14, ADAMTS9, ADCY3, ADCY7, ADH1B, ADM2, ADRB1, AGAP1, AGBL4, ALDH6A1, ALG10B, ALMS1, ALPL, ALYREF, ANK3, ANKRD36C, ANO3, ANXA1, ANXA7, APELA, APOBEC3A, APOBEC3C, APOBR, APOL4, AQP3, AR, ARFIP2, ARFRP1, ARHGAP12, ARHGAP24, ARHGAP25, ARHGAP4, ARHGAP6, ARHGAP9, ARHGDIA, ARHGDIB, ARL14, ARL4C, ARMC5, ARMC6, ARPC1A, ARPC1B, ARPC4, ARPC5L, ARSG, ATOSB, ATP13A2, ATP1A2, ATP6V0B, ATXN3, ATXN7L3, AURKAIP1, B3GNT3, BACH2, BATF, BATF3, BAX, BBIP1, BBS9, BCCIP, BCL10, BCL2L12, BCL3, BCL7B, BCR, BFSP1, BHLHE40, BID, BIN2, BLOC1S2, BLTP1, BMPR1A, BNC1, BOP1, C11orf24, C12orf43, C14orf119, C1QTNF7, C1orf54, C7orf57, CA1, CA2, CAMP, CANT1, CAPZA3, CARD11, CARM1, CASP8, CCBE1, CCDC110, CCDC167, CCDC50, CCDC51, CCL1, CCL17, CCL19, CCL28, CCM2, CCND2, CCR2, CCR5, CCSAP, CD101, CD164L2, CD300E, CD3E, CD44, CD48, CD52, CD53, CD6, CD69, CD74, CDC123, CDH1, CDKN1A, CEP126, CEP68, CERKL, CES2, CFAP70, CHCHD4, CHD9, CHIC1, CHST12, CIB1, CIITA, CISH, CLCN4, CLEC10A, CLN6, CLPTM1, CLSTN2, CLTC, CMYA5, CNN2, CNP, CNTN4, COL15A1, COL4A4, COL6A5, COL6A6, COMTD1, COPE, CORO1A, CP, CPED1, CPNE1, CPXM1, CREBRF, CRELD2, CRMP1, CSF2RB, CSMD2, CXCL11, CXCR1, CXCR2, CYBA, CYC1, CYP27B1, CYP2U1, CYP4A11, CYTH4, CYTIP, DBNDD1, DCDC1, DDX3X, DDX56, DEPTOR, DET1, DGKG, DHX32, DLX4, DNAH6, DNAJA1, DNAJA2, DNTTIP2, DOCK2, DOK3, DORIP1, DPM2, DRAP1, DTHD1, DUSP19, DYNC2H1, DYNLL1, DYNLT1, EBPL, EDN3, EEPD1, EFCAB13, EFCAB7, EFHD2, EHBP1L1, EIF4E2, ELOF1, EMC8, EPC1, ERI1, ESRRA, ETHE1, EWSR1, EXOC3, EXTL3, EYS, FABP6, FAM169A, FAXDC2, FBLIM1, FBXW10B, FBXW5, FCER1G, FCN1, FERMT3, FGD3, FGD4, FGF14, FHL1, FHOD1, FMNL1, FMNL3, FOXO1, FREM2, FTSJ1, FUOM, FXYD5, GABRB2, GADD45GIP1, GALNT13, GAPDH, GAR1, GAS1, GATAD1, GATB, GBP3, GIPC1, GIPR, GKAP1, GLDN, GLIPR1L1, GMFG, GMIP, GNAI2, GNLY, GNPTAB, GOLGA7B, GPATCH2, GPLD1, GPM6A, GPR153, GPR171, GPR65, GRAP2, GRWD1, GSTO1, GYPE, HAPLN3, HCK, HDAC3, HEBP2, HMGN1, HNF4A, HNRNPK, HNRNPM, HOGA1, HRH1, HSD11B1, HSH2D, HSPA6, HSPB7, HTR4, ICAM1, IDH2, IER2, IER5, IFI35, IFNE, IFNGR2, IL15, IL18RAP, IL20RA, IL22, IL27RA, IL2RB, IL2RG, IL32, IL6, IMPDH1, INTS9, INTU, IRF4, IRF9, IRS2, ISG20, ITGA3, ITGAL, ITGAX, ITGB6, ITPA, JAK3, KANK2, KANSL1L, KCNA4, KCNK13, KCNT2, KIAA1328, KIF21B, KIZ, KLF15, KLF16, KLHDC1, KLHL6, KLRF2, KMO, KRT14, KRT5, KSR2, KTN1, LAMA2, LAP3, LAT2, LGALS2, LGR4, LGR5, LIMA1, LIMD2, LIMK1, LINS1, LMO3, LONP2, LPAR5, LPCAT1, LPP, LRFN5, LRP1B, LRRC2, LRRC49, LRRC61, LSM4, LURAP1L, MAD2L2, MAGI2, MAMDC2, MAP1B, MAP3K13, MAP3K14, MAP7D1, MAPK11, MATK, MBD5, MCOLN2, MERTK, MFNG, MGP, MINK1, MIPOL1, MKLN1, MLLT11, MMP10, MMP19, MMP25, MNDA, MOB3C, MON1A, MORF4L2, MPPED1, MRPL14, MRPL27, MRPL28, MRPL51, MRPS15, MRPS18A, MRPS5, MSANTD3, MSRB3, MTR, MVP, MYDGF, MYL12B, MYO10, MYO1F, MYO1G, MYO9A, MYOM1, N4BP2L2, NABP2, NACC1, NANS, NBEA, NCLN, NCOA5, NCOR2, NDEL1, NDNF, NDUFS6, NEUROD2, NFKB2, NFKBIA, NFKBIB, NFKBID, NKRF, NLRP3, NOL4, NOL6, NOP10, NOP2, NPHP1, NPM3, NPTXR, NRG2, NRXN1, NRXN3, NT5C, NTMT1, NTRK1, NTRK2, NTRK3, NUAK1, NUDT22, NUP93, NXPE2, NXT1, ODC1, ODF2, OLR1, OMD, OSBPL1A, OXR1, P2RY4, PACSIN3, PAFAH1B3, PALD1, PAQR5, PARK7, PARP16, PARP3, PARVG, PCBP3, PCDH11X, PCDHB10, PCDHB11, PCDHB12, PCDHB13, PCDHB14, PCDHB4, PCDHB9, PCDHGA11, PCDHGA3, PCDHGA4, PCDHGA5, PCDHGA8, PCDHGA9, PCDHGB1, PCDHGB2, PCDHGB4, PCDHGB6, PCMTD1, PDAP1, PDCD11, PDIA4, PGF, PGS1, PHF23, PHF3, PIAS1, PIH1D1, PIK3CD, PIM2, PIM3, PITPNA, PITPNC1, PKD1L2, PKD2, PKHD1L1, PLA2G2A, PLAG1, PLAU, PLAUR, PLCB2, PLCB3, PLCXD3, PLCZ1, PLEK2, PLEKHO2, PLIN3, PLPPR2, PLXDC1, PMPCA, POFUT3, POGZ, POLD2, POLDIP2, POLR1C, PON3, PPA1, PPFIBP2, PPIB, PPP1R9A, PPP1R9B, PRDX1, PRELP, PREX1, PRF1, PRMT1, PRRC2C, PSD3, PSG5, PSMB3, PSMD13, PSMG1, PSTPIP1, PTCH1, PTGDS, PTGES2, PTPN7, PTPRC, PUS1, PYM1, RAB11FIP2, RAB35, RAC2, RAE1, RALGAPA1, RAPGEF2, RASAL2, RASAL3, RASSF2, RBP2, RBP5, REC8, RELB, RELT, REPIN1, RFC4, RFX5, RGS10, RGS16, RGS19, RGS22, RGS6, RGS9, RHOH, RIC8A, RIPK3, RNF122, RNF126, RNF144B, RNF180, RNF34, ROBO1, ROGDI, RPL26L1, RPS6KA1, RPS6KA6, RRBP1, RRP9, RRS1, RSPH1, RTL1, RUFY4, RUSC1, S100A10, S100A14, S100A2, SAE1, SCAI, SCEL, SCG2, SCGB1D2, SCGB3A2, SDF2L1, SDHB, SEC13, SEC24D, SEC61A1, SEC61G, SECISBP2L, SELL, SELPLG, SEMA3E, SERPINA1, SERPINB6, SERPINE2, SESTD1, SFXN5, SH3BGRL2, SH3TC1, SHISA5, SIRT6, SLC20A1, SLC22A15, SLC22A3, SLC25A22, SLC25A27, SLC2A1, SLC2A13, SLC2A3, SLC35B1, SLC35B4, SLC38A12, SLC39A3, SLC4A3, SLC4A7, SLC4A8, SLC5A3, SLC9A3, SLCO5A1, SLITRK4, SLTM, SMG9, SMPD2, SNAI3, SNAP25, SNRNP25, SNRPC, SNRPF, SNX5, SORBS1, SORCS2, SOX15, SOX2, SP4, SP5, SPATA18, SPATA6, SPATA7, SPEF2, SPON1, SRA1, SRC, SRCIN1, SRGAP2C, SRGAP3, SRGN, SRSF6, SRSF7, SSBP1, SSUH2, ST6GAL2, ST8SIA4, STARD10, STARD9, STAT4, STAU1, STEAP1, STK11, STK31, STMN1, STOML1, STPG2, STRADB, STX11, STX7, SURF2, SUSD1, SVOPL, SYDE2, SYNGR2, SYNJ2, SYT1, TAGLN2, TALDO1, TARBP2, TBCB, TBX15, TCEAL1, TCEANC, TCF7L2, TET1, TEX11, TFDP2, TGFB1, THY1, TIMM8B, TIMP1, TINF2, TJP2, TLN2, TMC1, TMC6, TMC8, TMEM108, TMEM132C, TMEM220, TMEM47, TMOD1, TMSB10, TMT1A, TNC, TNFAIP6, TNFRSF11B, TNFRSF12A, TNFRSF1A, TNFRSF1B, TNFSF14, TNFSF8, TNIP2, TNKS, TOMM34, TONSL, TPD52L2, TPMT, TRABD, TRAF2, TRAF3IP3, TRAM1L1, TRAPPC3, TRDMT1, TREM1, TREML2, TRIB1, TRMT10C, TRMT112, TRPC1, TRPM3, TRPM6, TRPV2, TSEN54, TSPAN17, TTC21B, TTC23L, TTC7B, TTYH3, TUB, TUFM, TWF2, TXN, TXNDC16, UBALD2, UBASH3A, UBE2Z, UCP2, UNC13C, UQCC4, UQCRC1, USP43, USP44, UXS1, VASH1, VASP, VAV1, VCAM1, VEGFA, VKORC1, VSIG1, VWA1, WAS, WBP1L, WBP2NL, WDPCP, WDR17, WDR91, WDR93, WNT7A, WTAP, XRCC6, YIPF4, YKT6, YTHDF1, ZAP70, ZBP1, ZBTB37, ZC3H12B, ZC3H12D, ZC3H6, ZDHHC15, ZKSCAN8, ZMYND19, ZNF14, ZNF175, ZNF248, ZNF250, ZNF253, ZNF254, ZNF292, ZNF43, ZNF441, ZNF493, ZNF507, ZNF525, ZNF536, ZNF540, ZNF571, ZNF573, ZNF589, ZNF667, ZNF668, ZNF710, ZNF711, ZNF726, ZNF727, ZNF728, ZNF737, ZNF793, ZNF829, ZNF83, ZNF850, ZNF891, ZNF91, ZXDA, ZXDB

Column: Table_3.xlsx-Supplementary_table_3-Supplementary_table_3_Differentially_expressed_profile_of_regulators_in_validation_cohort
Caption: Click here for additional data file
Genes (15): BMAL2, CRABP2, EHF, FOXE1, FOXM1, GATA3, IFI16, MXD1, PPARD, RORC, SOX7, SSBP2, STAT1, STAT3, TRIM22
